Paper: PMC10768518
Source: Rummagene, which extracts columns of genes from supplementary tables. Genes are given as human symbols even where the study used another organism, and not in the table's order.

Column: WJCC-11-8475.nxml--Unnamed_0
Caption: and largest genome-wide association studies (GWAS) available in the UK Biobank resource, the KORA cohorts[**1**]  All genome-wide association study datasets selected in this articleAtrial FibrillationIGF-1IGF-I sRIGF-IIRIGFBP-1IGFBP-2IGFBP-3IGFBP-4IGFBP-5IGFBP-6IGFBP-7IGF-LR1CTGFWISP-1CYR61
Genes (8): CCN1 CCN2 IGFBP1 IGFBP3 IGFBP4 IGFBP5 IGFBP6 IGFBP7
